Gene lists read by software from the paper's tables and supplementary files (Rummagene). Names were converted to human gene symbols, whatever the organism studied; row order is not kept.

Genes (5): KRT5 KRT4 KRT1 PSMD1 KRT3
Column: polymers-17-03295.nxml-Table_1-Designation_of_a_Series_of_Samples

Paper: PMC12736950
